Paper: PMC6456248
Source: Rummagene, which extracts columns of genes from supplementary tables. Genes are given as human symbols even where the study used another organism, and not in the table's order.

Column: pone.0215006.s003.xlsx-Sheet1-Unnamed_1
Caption: as COL6A3, COL4A1, COL5A1, COL4A2, LAMA4, LAMB4, LAMC1, Lpin1, PGK1, UBE2B, UBE2Q2, and UBE2D1 (**S3 Table**)  KEGG pathways associated with lncRNA-mRNA interaction network analysis of differentially expressed genes.(XLSX)  Click here for additional data file
Genes (48): LAMA4, LAMB4, DGKD, PSPH, UBE2K, TALDO1, COL5A1, GLUL, RAD23B, ETNPPL, NPLOC4, NEDD4, CUL4A, VCP, PLA2G12A, UBE2B, LMAN1, GPD1, LPCAT2, THBS4, PGK1, SEC24A, RBX1, NSFL1C, UBE2D3, AGPAT3, CDC34, PLD1, SAR1B, COL6A3, RPIA, UFD1, CUL1, IDH1, PHOSPHO1, PLAA, RELN, UBE2Q2, TPI1, ELOC, COL4A1, COL2A1, LAMC1, UBE2D1, COL4A2, CHAD, AGRN, LAMB1

Column: pone.0215006.s001.xlsx-Sheet1-Unnamed_2
Caption: genes of DE lncRNAs via cis and trans. A total of 315 cis-mRNA pairs (**S1 Table**)  Cis target genes of lnc RNAs.(XLSX)  Click here for additional data file
Genes (231): CDC25A, ZHX1, CYP20A1, DAPP1, LRRC8C, LAMTOR3, STOX2, RCL1, UBE2N, LMF2, TECPR2, ZFC3H1, GCLC, POLR2H, ARHGEF10, TDP1, SCO1, BEND3, FAABTP, DENND4A, ZNF821, STX18, HPDL, ZHX2, DRD5, ENSA, NTAQ1, AGPAT3, LAPTM4A, MAP2K6, CADM3, DNAJB14, TPH2, SLC24A1, NCAPH2, MOS, FCRL2, DHX30, PRKCQ, CDC37L1, RPRD2, KYAT3, KLHL31, DUSP8, TBC1D15, CA14, CRP, SMO, CENPU, RPL8, UROD, RTN4IP1, DDX3X, TMEM182, ATAD2, NECAP1, MATN3, TMEM128, SYT8, RAB11A, LYAR, RPS20, SCYL3, RAPH1, RCOR1, AP5Z1, TEAD4, SOCS2, ANKRD9, TTC32, CASK, TNPO3, ACTB, SEMA5B, LAMC1, PRPF3, MYOM2, PDS5A, COX7A2, DPP8, ZBTB37, ZC2HC1A, ATXN1L, MAP3K7CL, KIFAP3, FOXK1, PENK, LSAMP, NTMT2, IRF2, IFITM10, ZBTB49, GOLPH3L, FILIP1, ITFG2, UBE2K, H2AZ1, CCT8, HACD3, EIF2B3, PRL, MYO5C, AP2M1, WDR35, SLC38A4, TARS2, QRSL1, CYFIP1, ABCA5, RC3H1, CINP, ZSWIM5, MRPS21, SLC67A2, MAPK6, SENP5, EPHB3, LAMC2, IGSF9, DHODH, IL7, SEC22C, ENPP6, TESK2, IGDCC4, NPL, BACH1, NMNAT2, HSPBAP1, HECTD3, EFCAB11, SLC2A9, ACSL1, EIF2B5, SBF1, DHX38, NKTR, DRC11, SACK1A, IRS1, ACKR1, HORMAD1, AHSG, MAP4, CTSD, CDC50A, TBC1D31, PLAG1, EFCAB12, TULP3, ZNF326, WIPI2, SERPINC1, PDXK, CASP3, NBEAL1, SLC29A4, FOXN3, SLC9A7, OTOP1, PRIMPOL, SMIM14, PDSS2, GRIK1, KBTBD11, TNRC18, RP2, EIF4E2, DERL1, SLC9A2, SDR16C5, MUTYH, FOXM1, AK3, MMD2, DVL3, SLC49A4, SLC38A2, FBXL18, CRADD, TUBGCP5, ADH6, ZNF839, RADIL, COPS8, MEGF11, DUSP23, ZFHX3, GORAB, ABCC5, IRF5, GAP43, TNNI2, FBXO32, COL12A1, LSP1, AP1G1, UGDH, RNPEPL1, SLC38A1, TMEM220, LRRC8D, MTTP, TRMT10A, HSF2BP, STRIP2, AHCYL2, LRRC1, IST1, LRRC8B, RAB21, APH1A, NYX, FKBP4, MRPL42, TOE1, NSG1, ABI2, KHDC4, PKIA, MCL1, PRRX1, TOP1, HEBP2, MAP2K4, RRP1B, MYO5A, VIPR1, ACKR3, NYAP2, FETUB
